Gene lists read by software from the paper's tables and supplementary files (Rummagene). Names were converted to human gene symbols, whatever the organism studied; row order is not kept.

Genes (36): A2M, APLNR, APOBEC3G, APOD, BIRC5, BPHL, CMTM7, CSK, CTSE, CXCL10, CXCL13, CXCL16, DCK, EDNRB, EGFR, FABP6, FAS, GBP2, ICAM1, IFNGR1, IL18, IL1B, ISG20L2, JAG2, KDR, KITLG, LRP1, LTBP2, MICA, MR1, OAS1, PDGFD, PLSCR1, RFXANK, TLR2, VEGFA
Column: fgene-12-764184.nxml--IRG_1
Caption: IRGP signature. Immune processes and Lasso coefficients of those 45 IRGPs are presented in **Table 1**  Immune-related gene pairs in signature constructionPTNTNFRSF14PTGER4IL20RALTBP2IRF3CTGFPTHLHTNFRSF1BCDK4PPARGCMTM8PDGFDPDK1PTX3IRF9TNFSF13BCD40PLXNB1SDC3LYNCYR61BLNKGMFBMAP2K1EGFRNRASNAMPTPTK2IFITM1BIDTNFSF15PRF1INSRLCKICAM2METMAP3K8GZMB

Genes (39): BID, BLNK, CCN1, CCN2, CD40, CDK4, CMTM8, EGFR, GMFB, GZMB, ICAM2, IFITM1, IL20RA, INSR, IRF3, IRF9, LCK, LTBP2, LYN, MAP2K1, MAP3K8, MET, NAMPT, NRAS, PDGFD, PDK1, PLXNB1, PPARG, PRF1, PTGER4, PTHLH, PTK2, PTN, PTX3, SDC3, TNFRSF14, TNFRSF1B, TNFSF13B, TNFSF15
Column: fgene-12-764184.nxml--IRG2

Genes (1361): A2M, ABCC4, ACKR1, ACKR3, ACO1, ACTA1, ACTG1, ACVR1B, ACVR1C, ACVR2A, ACVR2B, ACVRL1, ADA2, ADAR, ADCYAP1R1, ADIPOQ, ADIPOR1, ADIPOR2, ADM, ADM2, ADRB1, ADRB2, ADRM1, AEN, AGER, AGRP, AGT, AGTR1, AGTR2, AHNAK, AIMP1, AKT1, AKT2, AKT3, ALB, AMBN, AMELX, AMH, AMHR2, ANGPT1, ANGPT4, ANGPTL1, ANGPTL2, ANGPTL3, ANGPTL4, ANGPTL5, ANGPTL6, ANGPTL7, ANOS1, ANXA6, AP3B1, APLN, APLNR, APOBEC3A, APOBEC3C, APOBEC3F, APOBEC3G, APOBEC3H, APOD, APOH, APOM, AQP9, AR, ARAF, AREG, ARG2, ARRB1, ARTN, AVP, AVPR1A, AVPR1B, AVPR2, AZGP1, AZU1, B2M, BACH2, BCL10, BCL3, BDNF, BECN1, BID, BIRC5, BLNK, BMP1, BMP10, BMP15, BMP2, BMP3, BMP4, BMP5, BMP6, BMP7, BMP8A, BMP8B, BMPR1A, BMPR1B, BMPR2, BPHL, BPI, BPIFA1, BPIFA2, BPIFA3, BPIFB1, BPIFB2, BPIFB3, BPIFB4, BPIFB6, BPIFC, BRAF, BRD8, BST2, BTC, BTK, C3, C3AR1, C5, C5AR1, C5AR2, C8G, CACYBP, CALCA, CALCB, CALCR, CALCRL, CALR, CAMP, CANX, CARD11, CASP3, CAT, CBL, CBLB, CBLC, CCK, CCL1, CCL11, CCL13, CCL14, CCL15, CCL16, CCL17, CCL18, CCL19, CCL2, CCL20, CCL21, CCL22, CCL23, CCL24, CCL25, CCL26, CCL27, CCL28, CCL3, CCL3L1, CCL3L3, CCL4, CCL4L1, CCL4L2, CCL5, CCL7, CCL8, CCN1, CCN2, CCR1, CCR10, CCR3, CCR4, CCR5, CCR6, CCR7, CCR8, CCR9, CCRL2, CD14, CD19, CD1A, CD1B, CD1C, CD1D, CD1E, CD209, CD22, CD244, CD247, CD28, CD320, CD3D, CD3E, CD3G, CD4, CD40, CD40LG, CD48, CD70, CD72, CD74, CD79A, CD79B, CD81, CD86, CD8A, CD8B, CDC42, CDH1, CDK4, CDNF, CELA1, CER1, CETP, CGA, CGB1, CGB2, CGB5, CGB7, CGB8, CHGA, CHGB, CHIT1, CHP2, CHUK, CIITA, CKLF, CLCF1, CLDN4, CLEC11A, CLEC4M, CMA1, CMKLR1, CMTM1, CMTM2, CMTM3, CMTM4, CMTM5, CMTM6, CMTM7, CMTM8, CNTF, CNTFR, COLEC10, COLEC12, CORT, CR2, CRABP1, CRABP2, CREB1, CRH, CRHR1, CRHR2, CRIM1, CRIPTO, CRIPTO3, CRLF1, CRLF2, CRLF3, CRP, CSF1, CSF1R, CSF2, CSF2RA, CSF2RB, CSF3, CSF3R, CSH1, CSH2, CSHL1, CSK, CSPG5, CSRP1, CST4, CTF1, CTLA4, CTSB, CTSE, CTSG, CTSL, CTSS, CX3CL1, CX3CR1, CXCL1, CXCL10, CXCL11, CXCL12, CXCL13, CXCL14, CXCL16, CXCL17, CXCL2, CXCL3, CXCL5, CXCL6, CXCL8, CXCL9, CXCR2, CXCR3, CXCR4, CXCR5, CXCR6, CYBB, CYLD, CYSLTR1, CYSLTR2, DAXX, DCD, DCK, DDX17, DEFA1, DEFA3, DEFA4, DEFA5, DEFA6, DEFB1, DEFB103A, DEFB103B, DEFB104A, DEFB104B, DEFB105A, DEFB105B, DEFB106A, DEFB106B, DEFB107A, DEFB107B, DEFB108B, DEFB110, DEFB112, DEFB113, DEFB114, DEFB115, DEFB116, DEFB118, DEFB119, DEFB121, DEFB123, DEFB124, DEFB125, DEFB126, DEFB127, DEFB128, DEFB129, DEFB130A, DEFB131A, DEFB132, DEFB134, DEFB136, DEFB4B, DES, DHX58, DKK1, DLL4, DMBT1, DUOX1, DUOX2, EBI3, ECD, ECPAS, EDN1, EDN2, EDN3, EDNRA, EDNRB, EED, EGF, EGFR, EIF2AK2, ELANE, ELAVL1, ELN, ENG, EPGN, EPO, EPOR, EPPIN, ERAP1, ERAP2, EREG, ESM1, ESR1, ESR2, ESRRA, ESRRB, ESRRG, F2R, F2RL1, FABP12, FABP2, FABP3, FABP4, FABP5, FABP6, FABP7, FABP9, FAM3B, FAM3C, FAM3D, FAS, FASLG, FCER1G, FCGR2B, FCGR3A, FCGR3B, FCGRT, FCN2, FGA, FGF1, FGF10, FGF11, FGF12, FGF13, FGF14, FGF16, FGF17, FGF18, FGF19, FGF2, FGF20, FGF21, FGF22, FGF23, FGF3, FGF4, FGF5, FGF6, FGF7, FGF8, FGF9, FGFR1, FGFR2, FGFR3, FGFR4, FGFRL1, FGR, FIGNL2, FLT1, FLT3, FLT3LG, FLT4, FOS, FPR1, FPR2, FSHB, FSHR, FURIN, FYN, GAL, GALP, GALR2, GALR3, GAST, GBP2, GCG, GCGR, GDF1, GDF10, GDF11, GDF15, GDF2, GDF3, GDF5, GDF6, GDF7, GDF9, GDNF, GFAP, GH1, GH2, GHR, GHRH, GHRHR, GHRL, GHSR, GIP, GIPR, GKN1, GLP1R, GLP2R, GMFB, GMFG, GNAI1, GNLY, GNRH1, GNRH2, GNRHR, GPER1, GPHA2, GPHB5, GPI, GPR17, GPR32, GPR33, GRAP2, GRB2, GREM1, GREM2, GRK2, GRN, GRP, GSK3B, GUCA2A, GZMB, HAMP, HBEGF, HCK, HCST, HDAC1, HDGF, HDGFL3, HFE, HGF, HJV, HLA-A, HLA-B, HLA-C, HLA-DMA, HLA-DMB, HLA-DOA, HLA-DOB, HLA-DPA1, HLA-DPB1, HLA-DQA1, HLA-DQA2, HLA-DQB1, HLA-DRA, HLA-DRB1, HLA-DRB3, HLA-DRB4, HLA-DRB5, HLA-E, HLA-F, HLA-G, HMGB1, HMOX1, HNF4A, HNF4G, HRAS, HRG, HSP90AA1, HSP90AB1, HSPA1A, HSPA1B, HSPA1L, HSPA2, HSPA4, HSPA5, HSPA6, HSPA8, HTN1, HTN3, HTR1A, HTR3A, HTR3B, HTR3C, HTR3D, HTR3E, IAPP, ICAM1, ICAM2, ICOS, IDO1, IFI30, IFIH1, IFITM1, IFNA1, IFNA10, IFNA13, IFNA14, IFNA16, IFNA17, IFNA2, IFNA21, IFNA4, IFNA5, IFNA6, IFNA7, IFNA8, IFNAR1, IFNAR2, IFNB1, IFNE, IFNG, IFNGR1, IFNGR2, IFNK, IFNL1, IFNL2, IFNL3, IFNLR1, IFNW1, IGF1, IGF1R, IGF2, IGF2R, IGH, IGK, IGL, IKBKB, IKBKE, IKBKG, IL10, IL10RA, IL10RB, IL11, IL11RA, IL12A, IL12B, IL12RB1, IL12RB2, IL13, IL13RA1, IL13RA2, IL15, IL15RA, IL16, IL17A, IL17B, IL17C, IL17D, IL17F, IL17RA, IL17RB, IL17RC, IL17RD, IL17RE, IL18, IL18R1, IL18RAP, IL19, IL1A, IL1B, IL1R1, IL1R2, IL1RAP, IL1RN, IL2, IL20, IL20RA, IL20RB, IL21, IL21R, IL22, IL22RA1, IL22RA2, IL23A, IL23R, IL24, IL25, IL26, IL27, IL27RA, IL2RA, IL2RB, IL2RG, IL3, IL31, IL31RA, IL32, IL33, IL33R, IL34, IL36A, IL36B, IL36G, IL36R, IL36RN, IL37, IL38, IL3RA, IL4, IL4R, IL5, IL5RA, IL6, IL6R, IL6ST, IL7, IL7R, IL9, IL9R, ILK, INHA, INHBA, INHBB, INHBC, INHBE, INPP5D, INS, INS-IGF2, INSL3, INSL4, INSL5, INSL6, INSR, IREB2, IRF1, IRF3, IRF5, IRF7, IRF9, ISG15, ISG20, ISG20L2, ITGAL, ITGAV, ITGB2, ITK, JAG1, JAG2, JAK1, JAK2, JUN, JUND, KCNH2, KDR, KIR2DL1, KIR2DL2, KIR2DL3, KIR2DL4, KIR2DL5A, KIR2DS1, KIR2DS3, KIR2DS4, KIR2DS5, KIR3DL1, KIR3DL2, KIR3DL3, KITLG, KL, KLKB1, KLRC1, KLRC2, KLRC3, KLRC4, KLRD1, KLRK1, KNG1, KRAS, LACRT, LALBA, LANCL1, LAT, LBP, LCK, LCN1, LCN10, LCN12, LCN15, LCN2, LCN6, LCN8, LCN9, LCNL1, LCP2, LEAP2, LECT2, LEFTY1, LEFTY2, LEP, LEPR, LGMN, LGR4, LGR5, LGR6, LHB, LHCGR, LIF, LIFR, LILRB3, LIMS1, LMBR1, LMBR1L, LOC102724971, LOC105379528, LPA, LRP1, LRSAM1, LTA, LTB, LTB4R, LTB4R2, LTBP1, LTBP2, LTBP3, LTBP4, LTBR, LTF, LYN, LYZ, MALT1, MANF, MAP2K1, MAP2K2, MAP3K14, MAP3K8, MAPK1, MAPK14, MAPK3, MAPK8, MAPT, MARCO, MASP1, MASP2, MAVS, MBL2, MC1R, MC2R, MC3R, MC4R, MCHR1, MCHR2, MDK, MET, MIA, MICA, MICB, MIF, MLN, MLNR, MMP12, MMP9, MPL, MPO, MR1, MSR1, MSTN, MTNR1A, MTNR1B, MUC4, MUC5AC, MX1, MX2, MYDGF, NAMPT, NCK1, NCK2, NCOR2, NCR1, NCR2, NCR3, NDP, NDRG1, NEDD4, NENF, NEO1, NFAT5, NFATC1, NFATC2, NFATC3, NFATC4, NFKB1, NFKBIA, NFKBIB, NFKBIE, NFKBIZ, NFYA, NFYB, NFYC, NGF, NGFR, NLRX1, NMB, NMBR, NOD1, NOD2, NODAL, NOS1, NOS2, NOX1, NOX3, NOX4, NOX5, NPFF, NPPA, NPPB, NPPC, NPR1, NPR3, NPY, NR0B1, NR0B2, NR1D1, NR1D2, NR1H2, NR1H3, NR1H4, NR1I2, NR1I3, NR2C1, NR2C2, NR2E1, NR2E3, NR2F1, NR2F2, NR2F6, NR3C1, NR3C2, NR4A1, NR4A2, NR4A3, NR5A1, NR5A2, NR6A1, NRAS, NRG1, NRG2, NRG3, NRG4, NRP1, NRP2, NRTN, NTF3, NTF4, NTS, NUDT6, OAS1, OASL, OBP2A, OBP2B, OGFR, OGN, OLR1, OPRD1, OPRK1, OPRL1, OPRM1, ORM1, ORM2, OSGIN1, OSM, OSMR, OSTN, OXT, OXTR, PAEP, PAK1, PAK2, PAK3, PAK4, PAK5, PAK6, PCSK1, PCSK2, PDCD1, PDF, PDGFA, PDGFB, PDGFC, PDGFD, PDGFRA, PDGFRB, PDGFRL, PDIA2, PDIA3, PDK1, PDYN, PENK, PF4, PF4V1, PGC, PGF, PGLYRP1, PGLYRP2, PGLYRP3, PGLYRP4, PGR, PGRMC2, PI15, PI3, PIK3CA, PIK3CB, PIK3CD, PIK3CG, PIK3R1, PIK3R2, PIK3R3, PIK3R5, PLA2G2A, PLAAT4, PLAU, PLAUR, PLCG1, PLCG2, PLSCR1, PLTP, PLXNA1, PLXNA2, PLXNA3, PLXNA4, PLXNB1, PLXNB2, PLXNB3, PLXNC1, PLXND1, PMCH, PML, PMP2, PNOC, POMC, PPARA, PPARD, PPARG, PPBP, PPIA, PPP3CA, PPP3CB, PPP3CC, PPP3R1, PPP3R2, PPP4C, PPY, PRDX1, PRDX2, PRF1, PRKCA, PRKCB, PRKCG, PRKCQ, PRL, PRLH, PRLHR, PRLR, PROC, PROCR, PROK1, PROK2, PRTN3, PSMB8, PSMC1, PSMC2, PSMC3, PSMC4, PSMC5, PSMC6, PSMD1, PSMD10, PSMD11, PSMD13, PSMD14, PSMD2, PSMD3, PSMD4, PSMD5, PSMD6, PSMD7, PSMD8, PSME1, PSME2, PSME3, PSPN, PTAFR, PTGDR, PTGDR2, PTGDS, PTGER1, PTGER2, PTGER3, PTGER4, PTGFR, PTGS2, PTH, PTH1R, PTH2, PTH2R, PTHLH, PTK2, PTK2B, PTN, PTPN11, PTPN6, PTPRC, PTX3, PYY, QRFP, R3HDML, RABEP1, RABEP2, RAC1, RAC2, RAC3, RAET1E, RAET1G, RAET1L, RAF1, RARA, RARB, RARG, RASGRP1, RASGRP3, RBP1, RBP2, RBP4, RBP5, RBP7, REG1A, REG3G, RELA, RELB, RETN, RETNLB, RFX5, RFXANK, RFXAP, RHOA, RIGI, RLN1, RLN2, RLN3, RNASE2, RNASE3, RNASE7, RNASEL, ROBO1, ROBO2, ROBO3, RORA, RORB, RORC, RSAD2, RXFP1, RXFP2, RXFP3, RXRA, RXRB, RXRG, S100A1, S100A10, S100A11, S100A12, S100A13, S100A14, S100A16, S100A2, S100A3, S100A5, S100A6, S100A7, S100A7A, S100A8, S100A9, S100B, S100G, S100P, S100Z, S1PR1, S1PR2, SAA1, SAA2, SBDS, SCG2, SCGB3A1, SCT, SCTR, SDC1, SDC2, SDC3, SDC4, SECTM1, SEMA3A, SEMA3B, SEMA3C, SEMA3D, SEMA3E, SEMA3F, SEMA3G, SEMA4A, SEMA4B, SEMA4C, SEMA4D, SEMA4F, SEMA4G, SEMA5A, SEMA5B, SEMA6A, SEMA6B, SEMA6C, SEMA6D, SEMA7A, SEMG1, SEMG2, SERPINA3, SERPIND1, SFTPA1, SFTPA2, SFTPD, SH2D1A, SH2D1B, SH3BP2, SHC1, SHC2, SHC3, SHC4, SKIC2, SLC10A2, SLC11A1, SLC22A17, SLC29A3, SLC40A1, SLIT1, SLIT2, SLPI, SLURP1, SOCS1, SOCS3, SOD1, SORT1, SOS1, SOS2, SP1, SPAG11A, SPAG11B, SPINK5, SPP1, SRC, SST, SSTR1, SSTR2, SSTR5, STAB2, STAT1, STAT3, STC1, STC2, STING1, SYK, SYTL1, TAC1, TACR1, TAFA1, TAFA2, TAFA3, TAFA4, TAFA5, TANK, TAP1, TAP2, TAPBP, TAPBPL, TBK1, TCF7L2, TCHHL1, TEC, TEK, TFR2, TFRC, TG, TGFA, TGFB1, TGFB2, TGFB3, TGFBR1, TGFBR2, TGFBR3, THBS1, THPO, THRA, THRB, TIE1, TINAGL1, TK2, TKFC, TLR1, TLR2, TLR3, TLR4, TLR7, TLR8, TMPRSS6, TMSB10, TMSB15A, TMSB15B, TMSB4X, TMSB4Y, TNC, TNF, TNFAIP3, TNFRSF10A, TNFRSF10B, TNFRSF10C, TNFRSF10D, TNFRSF11A, TNFRSF11B, TNFRSF12A, TNFRSF13B, TNFRSF13C, TNFRSF14, TNFRSF17, TNFRSF18, TNFRSF19, TNFRSF1A, TNFRSF1B, TNFRSF21, TNFRSF25, TNFRSF4, TNFRSF6B, TNFRSF8, TNFRSF9, TNFSF10, TNFSF11, TNFSF12, TNFSF13, TNFSF13B, TNFSF14, TNFSF15, TNFSF18, TNFSF4, TNFSF8, TNFSF9, TOR2A, TPM2, TPT1, TRAF3, TRH, TRHR, TRIM22, TRIM27, TRIM5, TRPC4AP, TSHB, TSHR, TSLP, TUBB3, TXK, TXLNA, TYK2, TYMP, TYROBP, UBR1, UBXN1, UCN, UCN2, UCN3, ULBP1, ULBP2, ULBP3, UMODL1, UNC93B1, UTS2, UTS2B, VAV1, VAV2, VAV3, VCAM1, VDR, VEGFA, VEGFB, VEGFC, VEGFD, VGF, VIM, VIP, VIPR1, VIPR2, VTN, WFDC2, WFIKKN1, WNT5A, XCL1, XCL2, XCR1, ZAP70, ZC3HAV1, ZC3HAV1L, ZYX
Column: Table1.XLS-Geneappend3-Symbol
Caption: Click here for additional data file

Paper: PMC8664435
